Paper: PMC5706241
Source: Rummagene, which extracts columns of genes from supplementary tables. Genes are given as human symbols even where the study used another organism, and not in the table's order.

Column: materials-10-01294.nxml--Experiment_Number
Caption: **Table 5**  Experimental results and S/N ratioρp (g/cm3)F1F2F3F4F5F6F7F8F9F10F11F12F13F14F15F16
Genes (10): ATP5PF, F10, F11, F12, F2, F3, F5, F7, F8, F9
